Paper: PMC12799873
Source: Rummagene, which extracts columns of genes from supplementary tables. Genes are given as human symbols even where the study used another organism, and not in the table's order.

Column: 12672_2025_Article_4149.nxml-Table_2-Marker
Genes (5): TP73, FADD, TNFSF10, TP53, BCL2
